Gene lists read by software from the paper's tables and supplementary files (Rummagene). Names were converted to human gene symbols, whatever the organism studied; row order is not kept.

Genes (6): CDK5R2, FGF12, IFI44L, ISG15, SCN8A, SLC17A7
Column: 41598_2023_Article_45922.nxml--Gene1
Caption: with OAS1 and BTN3A2, SLC17A7 was co-expressed with HMOX1, CDK5R2 was co-expressed with HMOX1, IFI**4**  Top 10% of all known candidate gene correlationsISG15SLC17A7CDK5R2IFI44LFGF12SCN8A

Paper: PMC10611703
